Paper: PMC5463402
Source: Rummagene, which extracts columns of genes from supplementary tables. Genes are given as human symbols even where the study used another organism, and not in the table's order.

Column: 12920_2017_Article_284.nxml--Symbol
Caption: Eight proteins were significantly related to lung carcinogenesis—i.e., MEPCE, CDK1, PRKCA, COPS5, GSK**3**  Predicted PPI- hubsMEPCECDK1PRKCACOPS5GSK3BBRCA1EP300PIN1
Genes (8): BRCA1, GSK3B, CDK1, COPS5, EP300, MEPCE, PRKCA, PIN1
